Paper: PMC8741947
Gene lists read by software from the paper's tables and supplementary files (Rummagene). Names were converted to human gene symbols, whatever the organism studied; row order is not kept.

Column: 41598_2021_Article_4189.nxml--Gene
Caption: Nine of the in total 4**2**  Interferon-regulated genes among the significantly differentially expressed genesHSD17B12IFI27IFI44LMAP1BMETMYL9OTOFRSAD2SASH1
Genes (9): IFI27 HSD17B12 MYL9 RSAD2 MET MAP1B IFI44L SASH1 OTOF

Column: 41598_2021_4189_MOESM7_ESM.xlsx-S2_STIR_volume-HGNC_symbol
Caption: 23 custom autoimmunity gene sets were created from Genome-wide association study (GWAS) data (Table **S1**)  Supplementary Information 7
Genes (36): LYRM9 HES4 TFCP2L1 MET RSAD2 ISG15 RAVER2 VWA5B1 WLS APOLD1 NSG2 SASH1 UQCC6 SERP2 MYL9 RNF150 KLRC1 SYT14 SYT16 IFI44L EFR3B RNF207 MYO5B ATOH8 MYO18B TBC1D3E OTOF MAP1B UCHL1 GLYATL2 GPR15 MOK NHLH1 USP18 HSD17B12 IFI27

Column: 41598_2021_4189_MOESM7_ESM.xlsx-S9_Analyses_adj_for_cell_types-Unnamed_1
Caption: 23 custom autoimmunity gene sets were created from Genome-wide association study (GWAS) data (Table **S1**)  Supplementary Information 7
Genes (15): NSG2 NPTX1 APOLD1 IL5RA CDK15 SERP2 SYT16 OTOF OSCP1 VWA5B1 TFCP2L1 TM2D1 MYO5B SASH1 HSD17B12
